Paper: PMC7544894
Gene lists read by software from the paper's tables and supplementary files (Rummagene). Names were converted to human gene symbols, whatever the organism studied; row order is not kept.

Column: 41598_2020_72818_MOESM2_ESM.xlsx-Supplementary_Table_1-Supplementary_Table_1_Genes_in_the_77-gene_panel
Caption: capture was done using an IDT Xgen Custom Panel of 77 genes (Supplementary Table **1**)  Supplementary file
Genes (77): ABL1, AKT1, ALK, APC, ARID1A, ATM, ATR, AURKA, BRAF, BRCA1, BRCA2, CDH1, CDKN1B, CDKN2A, CSF1R, CTNNB1, DDR2, DOT1L, EGFR, ERBB2, ERBB3, ERBB4, ESR1, EZH2, FBXW7, FGFR1, FGFR2, FGFR3, FLT3, GATA3, GNA11, GNAQ, GNAS, HNF1A, HRAS, IDH1, IDH2, JAK1, JAK2, JAK3, KDR, KIT, KMT2C, KRAS, MAGI3, MAP2K1, MAP2K4, MAP3K1, MDM2, MDM4, MET, MLH1, MPL, MTOR, NF1, NOTCH1, NOTCH4, NPM1, NRAS, PDGFRA, PIK3CA, PIK3R1, PTEN, PTPN11, RB1, RET, RNF43, SMAD4, SMARCB1, SMO, SRC, STK11, TP53, TSC1, TSC2, VHL, ZNRF3

Column: 41598_2020_72818_MOESM2_ESM.xlsx-Supplementary_Table_3-Unnamed_5
Caption: capture was done using an IDT Xgen Custom Panel of 77 genes (Supplementary Table **1**)  Supplementary file
Genes (39): ABL1, AKT1, ALK, APC, ARID1A, ATM, ATR, AURKA, BRCA1, BRCA2, CDH1, DOT1L, EGFR, ERBB2, ERBB3, FBXW7, FGFR1, FLT3, GATA3, GNAS, JAK1, JAK2, KDR, KMT2C, KRAS, MAGI3, MAP3K1, MET, MPL, NF1, NOTCH1, PIK3CA, PIK3R1, RET, SMAD4, SMO, TP53, TSC1, TSC2
